Gene lists read by software from the paper's tables and supplementary files (Rummagene). Names were converted to human gene symbols, whatever the organism studied; row order is not kept.

Genes (31): AKT1 BAX BCL2 BIRC5 CASP9 CCN2 COL1A1 CXCL8 EGFR EGR1 ERCC1 GCLC GSK3B GSR HMOX1 ICAM1 IL18 JUN LDLR MAPK1 MMP9 MYC NQO1 PECAM1 RAD51 STAT3 TNFSF10 VDR VEGFA WT1 XIAP
Column: BMRI2019-8912961.nxml--Gene_symbol
Caption: putative target genes of curcumin in EC. The overlapping gene list is shown in **Table 2**  Predictive target gene list of curcumin on ECCOL1A1CTGFNQO1EGFREGR1ERCC1AKT1GCLCGSK3BGSRHMOX1XIAPBIRC5ICAM1CXCL8IL18JUNLDLRMMP9MYCPECAM1MAPK1BAXRAD51BCL2STAT3VDRVEGFAWT1CASP9TNFSF10

Paper: PMC7012278
